Paper: PMC7852530
Gene lists read by software from the paper's tables and supplementary files (Rummagene). Names were converted to human gene symbols, whatever the organism studied; row order is not kept.

Column: 41431_2020_698_MOESM1_ESM.docx-0-Genes
Caption: between age of the father and the rate of de novo variants (Supplementary Fig. **S1**)  Supplemental Figures S1,S2,S5 and Tables S1,S3,S5,S8
Genes (30): ARRDC3, ATP5MK, BAX, BBS2, CAND1, CCDC71L, CLN5, CLOCK, DICER1, EEIG1, FMNL2, GALNT3, GNPNAT1, GTF2F2, H1-5, IFIT1, LYRM4, MED13, MSL3, MTMR2, MYH9, POLR3A, RAB3GAP2, RNF126, SDR42E1, SQSTM1, SRP54, STOM, UBAP2, ZNF292

Column: 41431_2020_698_MOESM1_ESM.docx-1-Gene
Caption: between age of the father and the rate of de novo variants (Supplementary Fig. **S1**)  Supplemental Figures S1,S2,S5 and Tables S1,S3,S5,S8
Genes (8): BBS2, CCDC71L, CLN5, LYRM4, MED13, RAB3GAP2, SEH1L, ZNF292

Column: 41431_2020_698_MOESM1_ESM.docx-2-Gene
Caption: between age of the father and the rate of de novo variants (Supplementary Fig. **S1**)  Supplemental Figures S1,S2,S5 and Tables S1,S3,S5,S8
Genes (5): ARID3B, CFLAR, GSDMD, RACGAP1, TPR

Column: 41431_2020_698_MOESM7_ESM.xlsx-Sheet1-Unnamed_2
Caption: together with a clinical diagnosis of SLE. For further clinical data, see Supplementary Table **S7**  Supplemental Table S7
Genes (29): ARID3B, BAX, BBS2, CAND1, CCDC71L, CLOCK, DICER1, FMNL2, GALNT3, GNPNAT1, GSDMD, IFIT1, ISX, LTB4R2, MAZ, MED13, MTMR2, MYH9, POLR3A, PPARA, RAB3GAP2, RBM10, RNF126, SEH1L, SMARCA2, SRP54, TPR, UBAP2, ZNF292

Column: 41431_2020_Article_698.nxml--Gene; 41431_2020_698_MOESM4_ESM.docx-0-Gene
Caption: Identified potential diseaserelated SNVs reported in Table **2**  De novo SNVs with potential to increase the risk of SLE due to their location in promoters overlapping DNAse 1 hypersensitive sitesAIDACLOCKSQSTM1HIST1H1BDOCK8STOMIFIT1CAND1SRP54DICERRNF126BAX
Genes (11): AIDA, BAX, CAND1, CLOCK, DOCK8, H1-5, IFIT1, RNF126, SQSTM1, SRP54, STOM
